Gene lists read by software from the paper's tables and supplementary files (Rummagene). Names were converted to human gene symbols, whatever the organism studied; row order is not kept.

Genes (51): PSAP, C9, SPON1, CLNS1A, LTBP1, TGM2, PSMD1, ADIPOQ, TNC, GSPT1, CTSD, EHD2, PCDH18, TGFBI, ANG, PSMB5, RAB8B, ITIH1, GSN, P4HB, PLOD3, PTMS, SOD3, NCAM1, AGO2, RAN, PRPSAP2, HSPA4, RAP1B, POSTN, APOM, ISG15, ANTXR2, CD5L, JUP, SEPHS1, LUM, B2M, MRC1, FERMT3, NUTF2, ITGAM, STIP1, COPG1, EPRS1, SERPIND1, GLRX3, PYCR3, THBS4, PKM, RPLP0
Column: IMT2-4-e70027-s002.xlsx-S1-Unnamed_1

Paper: PMC12130579
